Paper: PMC5473754
Gene lists read by software from the paper's tables and supplementary files (Rummagene). Names were converted to human gene symbols, whatever the organism studied; row order is not kept.

Column: 1743TableS2.xlsx-Glycerol-Unnamed_0
Caption: Click here for additional data file
Genes (14): OXSM, MDH1, COQ4, OGDH, TAL1, PFKFB3, NFYC, EMID1, SDHAF3, SMARCC1, HTD2, DLST, SDHD, SLC5A5
